Paper: PMC2943859
Source: Rummagene, which extracts columns of genes from supplementary tables. Genes are given as human symbols even where the study used another organism, and not in the table's order.

Column: v1.xml-TABLE_2-Receptor
Genes (10): TLR1, TLR10, TLR2, TLR3, TLR4, TLR5, TLR6, TLR7, TLR8, TLR9
